Paper: PMC6924183
Gene lists read by software from the paper's tables and supplementary files (Rummagene). Names were converted to human gene symbols, whatever the organism studied; row order is not kept.

Column: ol-19-01-0651.nxml--Gene
Caption: sec and 60°C for 1 min (48 cycles). The primer sequences are presented in **Table II**  Primer sequences used in the present studyTNCPTGS2ICAM1TNF SF10IL6IL7RFOSL1IL32TGF-ββ-actin
Genes (7): FOSL1, ICAM1, IL32, IL6, IL7R, PTGS2, TNC
